Paper: PMC4384765
Gene lists read by software from the paper's tables and supplementary files (Rummagene). Names were converted to human gene symbols, whatever the organism studied; row order is not kept.

Column: CIN-Suppl.5-2014-129-s001.docx-0-Symbol
Caption: PARP activation (cleavage), to find no significant differences in any of the conditions tested (**Supplementary Fig. 1**)  Supplementary Table 1. Selection of 50 genes upregulated in the A549 lung adenocarcinoma cell line.Supplementary Table 2. Selection of 50 genes downregulated in the A549 lung adenocarcinoma cells.Supplementary Table 3. Selection of 50 genes upregulated in the H358 lung adenocarcinoma cell line.Supplementary Table 4. Selection of 50 genes downregulated in the H358 lung adenocarcinoma cells.Supplementary Table 5. Top 10 canonical pathway modulations for overlapping genes.Supplementary Table 6. Selection of gene networks modulated by TGF-β in the A549 adenocarcinoma cell lines.Supplementary Table 7. Selection of gene networks modulated by TGF-β in the H358 adenocarcinoma cell lines.Supplementary Table 8. A selection of upregulated genes from clinical data set analysis.Supplementary Table 9. A selection of downregulated genes from clinical data set analysis.Supplementary Table 10. A selection of modulated canonical pathways from clinical data sets.Supplementary Figure 1. Impact of TGF-β induction on apoptosis markers. Evaluation of markers for the induction of apoptosis by western blot analysis in both control and TGF-β induced cultures over a 5-day interval, as indicated. All immunoblots were performed according to manufacturer-recommended protocols and optimized against positive control cultures (not shown).Supplementary Figure 2. Impact of TGF-β induction on the lung adenocarcinoma cell lines. Cellular proliferation of cell lines was monitored using the MTT Cellular Proliferation Assay Kit (ATCC) using 6,000 cells per well in a 96-well plate over 4 days. All cells were adjusted to 2.5% serum for 24 hours prior to initiation of the experiment. Upon each time point absorbance was measured at 570 nm with a Bio-Tek Powerwave XS with normalization to an empty well (Note: *P < 0.05; **P < 0.001)
Genes (48): ABCG4, ADAM19, ADAMTS15, ADAMTS8, ANGPTL2, BMP2, CAMK1G, CDH4, CGB7, CNN1, COL5A1, EFNA2, FAM43A, FOSB, FOXS1, GAB1, GPR87, GREM1, HS3ST6, HSPB1, IGF1, IGF2, IGFBP5, IGFBP7, IGFL1, IGFL2, IL11, INS-IGF2, ITGA11, JUNB, LEFTY2, MMP1, MMP2, NID1, PABPC4L, PIK3AP1, PIK3IP1, PKIA, PLEK2, SNAI1, SOX18, SPARC, SPOCK1, TGFBI, TIMP3, TNFAIP6, TNFRSF11B, WNT9A

Column: CIN-Suppl.5-2014-129-s001.docx-1-Symbol
Genes (41): ACP3, AGR2, ANKRD1, ANKRD33B, AQP3, BCAS1, BPIFB1, C4BPA, C8orf74, FAIM2, FCGBP, FGFBP1, GDA, GDF15, HABP2, HGF, KLRG2, KRT20, MUC2, MUC5AC, NCMAP, NR1H4, PLA1A, PRR15, RBFOX3, RNF144B, S100P, SDR16C5, SLC44A4, SLPI, SOX21, SPDEF, SSTR5, ST6GALNAC1, TCN1, TPPP3, UGT2B15, VSIG1, VTCN1, WNT6, ZG16B

Column: CIN-Suppl.5-2014-129-s001.docx-2-Symbol
Genes (46): ADAM12, ADAM19, ADAMTS15, ADAMTS7, AK1, ANK1, AQP1, CAVIN3, CDH2, CDH4, CNN3, FN1, FOXS1, FSTL3, FZR1, GIP, HS3ST3A1, IGFL2, IL11, ITGA2, ITGA5, ITGB4, LAMA3, MAF, MATN2, MIF, MMP2, MMP28, MMP9, NCF2, NFATC2, PLEK2, PLEKHG4B, RRAD, RUNX3, SERPINE1, SERPINE2, SMAD7, SNAI1, SNAI2, TGFBI, VEGFC, VIM, WNT11, WNT4, WNT9A

Column: CIN-Suppl.5-2014-129-s001.docx-3-Symbol
Genes (45): ABCC12, ADAM23, ADH1C, AQP3, BIRC3, CCN4, CCNE1, CDCA7, CDH13, CHEK2, CLDN3, CR2, CX3CL1, CXCL8, DDI1, ELMO1, FGFBP1, FGFR3, FOXE1, FUT9, GDF15, HGF, HSD11B2, IGFBP2, INHBB, KCTD8, KIAA0319, MMP7, MUC2, MUC5B, OR56A1, PDK4, PTPRZ1, SERPINI2, SHISA3, SOX5, SSTR5, STOX1, TGFA, TRPV2, VWA5B1, WNT8B, XKRX, ZAR1L, ZNF729

Column: CIN-Suppl.5-2014-129-s001.docx-7-Symbol
Genes (41): ACKR3, ADAM19, ADAMTS7, ALOX5AP, CDH11, CDH4, CLDN14, CLTCL1, COL15A1, CRLF1, DOCK2, HPCAL4, HS3ST3A1, IL11, INHBA, ITGB6, JUN, LAMC2, LEFTY2, LHB, LTBP2, MAF, MMP10, MMP2, MYO7B, NGF, NOVA2, NOX4, PDE4C, PLEK2, PMEPA1, RBP1, SEMA7A, SERPINE1, SERPINE2, SLC2A5, SLN, SNAI2, TGFBI, TSPAN2, WNT7A

Column: CIN-Suppl.5-2014-129-s001.docx-8-Symbol
Genes (26): ACOX2, AGR2, ALDH3A1, AQP3, BCAS1, BMP5, CEACAM5, CX3CL1, E2F2, EDN2, FA2H, FGFBP1, HGF, INHBB, LCN2, PLAAT4, PPFIBP2, S100P, SLC27A2, SLPI, SPRY1, SSTR5, TMT1A, TSPAN8, UGT2B15, VTCN1
